Source: Rummagene, which extracts columns of genes from supplementary tables. Genes are given as human symbols even where the study used another organism, and not in the table's order.

Genes (7): GADL1, NID2, MT-ND4L, GATM, FGL2, ARID5B, GAPDH
Column: Table1.XLSX-Table_S2-Table_S2_Forward_and_reverse_primers_for_RNA-seq_validation_through_RT-PCR
Caption: Click here for additional data file

Paper: PMC10625914
